Source: Rummagene, which extracts columns of genes from supplementary tables. Genes are given as human symbols even where the study used another organism, and not in the table's order.

Genes (9): C12orf57 C7 BBS9 C6 SUPT20H C4A PLAC8 C9 C5
Column: e-69-0o638.pdf-1-C3

Paper: PMC3647839
